Paper: PMC13366479
Source: Rummagene, which extracts columns of genes from supplementary tables. Genes are given as human symbols even where the study used another organism, and not in the table's order.

Column: 41586_2026_10748_MOESM3_ESM.xlsx-Data_S7-EUK_eggNOG_name
Genes (2469): AAAS, AACS, AAGAB, AAR2, AATF, ABCC6, ABCD2, ABCD3, ABCF1, ABHD13, ABHD18, ABHD4, ABLIM2, ABRAXAS1, ABT1, ACAA2, ACACB, ACAD10, ACAD8, ACADM, ACADS, ACADSB, ACADVL, ACAP2, ACAT1, ACER2, ACIN1, ACLY, ACMSD, ACO1, ACO2, ACOT9, ACP2, ACP5, ACP7, ACSBG1, ACSF2, ACTL6A, ACTMAP, ACTR10, ACTR2, ACTR6, ACTRT2, ACY1, ACYP1, ADA, ADA2, ADAM8, ADAMTS9, ADAT1, ADAT2, ADCK2, ADGRG2, ADH6, ADIPOR2, ADK, ADPGK, ADPRS, ADRM1, ADSL, ADSS2, AFG1L, AGAP3, AGK, AGL, AGMAT, AGMO, AGPAT1, AGPAT5, AGTRAP, AHCY, AHSA1, AIFM1, AIMP1, AIMP2, AK7, AKAP10, AKAP17A, AKR7A2, AKT1, AKT1S1, AKT3, AKTIP, ALAD, ALAS2, ALDH1L1, ALDH1L2, ALDH3A2, ALDH4A1, ALG1, ALG11, ALG3, ALG5, ALKBH6, ALKBH7, ALLC, AMACR, AMT, ANAPC2, ANGEL2, ANKFY1, ANKLE1, ANKLE2, ANKRD11, ANKRD13C, ANKRD52, ANKS6, ANP32A, AOAH, AP1G1, AP1S2, AP2A2, AP2M1, AP2S1, AP3B1, AP3M2, AP3S1, AP4E1, AP5M1, APBA2, APEX2, APLF, APPL2, APRT, AQR, ARAP1, ARB2A, ARF1, ARF6, ARFGEF1, ARFGEF3, ARHGAP11A, ARHGAP15, ARHGAP19, ARHGAP40, ARHGAP42, ARHGAP6, ARHGDIA, ARHGEF12, ARHGEF3, ARHGEF38, ARIH2, ARL1, ARL2, ARL6IP6, ARL8A, ARMC1, ARMC6, ARPC2, ARPC4, ARPC5, ARRB1, ARSD, ARSG, ARSK, ASAH2, ASAP1, ASCC3, ASF1A, ASH2L, ASIC2, ASNSD1, ASPDH, ASPM, ASRGL1, ASTE1, ATAD2, ATF1, ATG12, ATG13, ATG3, ATG4B, ATG4C, ATG5, ATG9A, ATIC, ATP1B1, ATP23, ATP2C2, ATP5F1A, ATP5F1C, ATP5F1D, ATP5MG, ATP5MK, ATP5PO, ATP6AP1, ATP6AP2, ATP6V0A1, ATP6V0B, ATP6V0C, ATP6V0D1, ATP6V0E1, ATP6V1A, ATP6V1B1, ATP6V1D, ATP6V1E1, ATP6V1G1, ATP6V1H, ATP8B2, ATPAF2, ATPSCKMT, ATRNL1, AURKA, AVL9, B3GALT6, B3GAT1, B4GALNT4, BAG1, BAIAP3, BANF2, BAZ1A, BBS7, BBS9, BCAS2, BCAS3, BCCIP, BCKDHA, BET1, BIN1, BIN3, BIRC3, BKGD, BLOC1S3, BLTP2, BLZF1, BMP2K, BMS1, BOLA2B, BOP1, BORCS8, BPHL, BRAF, BRAP, BRCC3, BRD8, BRIP1, BRMS1L, BROX, BRPF1, BRSK1, BRSK2, BRWD1, BRWD3, BSDC1, BST1, BTAF1, BTD, BTF3L4, BTK, BUB1, BUB3, BUD31, BZW2, C12orf43, C19orf44, C1D, C2CD2, C2orf76, C4BPA, C4orf33, C6, C8orf82, CAB39L, CABCOCO1, CABIN1, CACFD1, CACTIN, CADPS2, CALR, CAMKMT, CAMTA2, CAND1, CANT1, CAPN7, CAPRIN1, CAPZA2, CAPZB, CARM1, CARNS1, CARS1, CARS2, CASC3, CASD1, CASP8AP2, CASQ2, CASTOR1, CAT, CAV1, CBS, CBY1, CCDC112, CCDC12, CCDC134, CCDC138, CCDC146, CCDC148, CCDC174, CCDC22, CCDC25, CCDC43, CCDC47, CCDC6, CCDC61, CCDC62, CCDC77, CCDC86, CCDC91, CCDC93, CCNB2, CCNC, CCND3, CCNDBP1, CCNE1, CCNK, CCNL1, CCNQ, CCR4, CCT2, CCT4, CCT5, CCT7, CCT8, CD164, CD248, CD2BP2, CDA, CDC14B, CDC37, CDC42BPA, CDC42SE2, CDC45, CDC50A, CDC5L, CDC6, CDC7, CDC73, CDIPT, CDK10, CDK11B, CDK19, CDK5RAP1, CDK5RAP2, CDK5RAP3, CDO1, CDS1, CEBPZ, CELF5, CENPE, CENPI, CENPL, CENPO, CEP192, CEP290, CEP43, CEP44, CEP57, CEP76, CEP85, CEP89, CEP95, CERK, CERS5, CERT1, CETN3, CFAP44, CFAP47, CFAP57, CFAP58, CFAP61, CFAP65, CFAP73, CFDP1, CGAS, CHAC2, CHAF1A, CHCHD2, CHCHD4, CHD4, CHD7, CHEK2, CHID1, CHL1, CHM, CHMP1B, CHMP2A, CHMP3, CHMP5, CHMP6, CHORDC1, CHTF18, CHURC1, CIAO2B, CIAO3, CIAPIN1, CIB3, CILK1, CIT, CKS2, CLASP1, CLCN6, CLCNKA, CLIP1, CLNS1A, CLPTM1, CLSPN, CLTA, CMTM4, CNN1, CNNM2, CNOT2, CNOT3, CNOT9, CNTD1, COA7, COG3, COG5, COG6, COG8, COMMD1, COMMD2, COMMD3, COMMD4, COMMD5, COMMD6, COMMD7, COMMD9, COMT, COPE, COQ5, COQ6, COQ7, COQ8A, COQ9, CORO1C, COX10, COX11, COX15, COX4I2, COX5A, COX6A1, COX6B1, CPAP, CPB2, CPD, CPNE3, CPSF1, CPSF2, CPSF4, CPT2, CPVL, CRAT, CRCP, CREB1, CREB3L3, CRIP2, CRK, CRNKL1, CROT, CSDE1, CSE1L, CSNK1A1, CSNK2A2, CSNK2B, CSRP1, CSTF1, CTH, CTNNBL1, CTNS, CTPS1, CTR9, CTSA, CTSC, CTSZ, CTU1, CTU2, CUL2, CUL3, CUL4A, CWC15, CWC22, CWC27, CWF19L1, CXorf38, CYB561, CYB561D2, CYB5A, CYB5R1, CYB5R4, CYB5R5, CYC1, CYP11A1, CYP11B1, CYP39A1, CYP51A1, CYP8B1, CYRIB, CZIB, D2HGDH, DAD1, DAGLA, DAP3, DARS1, DARS2, DBF4, DBH, DBI, DBNL, DBT, DCAF13, DCAF6, DCK, DCLK1, DCLRE1A, DCP2, DCTN1, DCTN3, DCTN5, DCTPP1, DCUN1D1, DDC, DDOST, DDX1, DDX11, DDX18, DDX19B, DDX23, DDX31, DDX41, DDX42, DDX46, DDX47, DDX49, DDX52, DDX54, DDX56, DEF8, DEFA1, DEGS1, DEK, DENND10, DENND1A, DENND3, DENND4B, DENR, DEPTOR, DERL2, DGAT1, DGKE, DGKH, DGKI, DGKQ, DHCR24, DHDH, DHRS7, DHTKD1, DHX15, DHX29, DHX37, DHX38, DHX58, DHX8, DIMT1, DIP2C, DKC1, DLC1, DLD, DLG3, DLST, DMAC2L, DMC1, DMPK, DMXL1, DNAAF1, DNAAF2, DNAH1, DNAH5, DNAH9, DNAI3, DNAI7, DNAJA4, DNAJB5, DNAJC10, DNAJC11, DNAJC13, DNAJC14, DNAJC15, DNAJC17, DNAJC2, DNAJC25, DNAJC3, DNAJC7, DNAJC9, DNMBP, DOK7, DOLK, DOT1L, DPH2, DPH5, DPM1, DPM2, DPP8, DPYD, DPYS, DRC11, DRG1, DRG2, DSCC1, DSTN, DTL, DUOX2, DUS1L, DUS2, DUSP12, DUSP7, DUT, DYNC1H1, DYNC1I2, DYNLRB1, DYRK1A, DZIP1, EAPP, EBNA1BP2, EBP, ECH1, ECHDC3, ECHS1, ECI2, ECSIT, ECT2, EDC4, EDF1, EEF1AKMT1, EEF1AKMT2, EEF1B2, EEF2, EEF2K, EEFSEC, EFCAB3, EFHD1, EFR3A, EFTUD2, EI24, EIF1AX, EIF1B, EIF2A, EIF2AK4, EIF2B1, EIF2B2, EIF2B3, EIF2B4, EIF2B5, EIF2D, EIF2S1, EIF2S2, EIF3B, EIF3D, EIF3E, EIF3F, EIF3H, EIF3I, EIF3J, EIF3K, EIF3L, EIF3M, EIF4E2, EIF5, EIF6, ELAC2, ELMO3, ELMOD3, ELOB, ELOC, ELP1, ELP2, ELP3, ELP5, ELP6, EMC1, EMC3, EMC7, EMC8, EMG1, EML5, ENO1, ENOSF1, ENTPD3, ENTPD7, EOGT, EPC1, EPDR1, EPG5, EPRS1, ERCC2, ERCC5, ERCC6L2, ERG28, ERGIC3, ERI1, ERMARD, ERN1, ERN2, ESD, ESF1, ESPL1, ETF1, ETFA, ETFB, ETFDH, EVI5L, EVL, EXD3, EXOC2, EXOC4, EXOC6, EXOSC1, EXOSC10, EXOSC4, EXOSC5, EXOSC7, EXOSC9, EZR, F8A1, FA2H, FADS2, FAF1, FAHD1, FAHD2A, FAIM, FAM114A2, FAM13A, FAM184A, FAM185A, FAM32A, FAM50A, FAN1, FANCE, FANCL, FARS2, FARSA, FARSB, FBL, FBXL20, FBXO4, FBXO9, FBXW5, FCF1, FCSK, FDPS, FDX1, FDX2, FDXR, FEN1, FER, FES, FGF22, FGFR1OP2, FHIP1A, FHIT, FHOD1, FIG4, FIGNL1, FIS1, FKBP15, FKBP9, FLAD1, FLII, FLNB, FLNC, FLOT1, FLOT2, FMNL2, FNDC3A, FNTA, FNTB, FOSL1, FOSL2, FOXL1, FOXRED2, FPR3, FRMD8, FRMPD3, FRYL, FSCN1, FUCA1, FUOM, FUT7, FUZ, FXN, FXR1, GABPB2, GAD1, GAD2, GALC, GALK1, GALT, GANC, GAPVD1, GAR1, GAREM1, GARNL3, GARRE1, GART, GAS2L1, GATB, GBA2, GCA, GCAT, GCC1, GCKR, GCLC, GCLM, GCNA, GDAP2, GEMIN2, GEMIN5, GET3, GET4, GFER, GFM1, GFOD2, GFUS, GGA2, GIGYF1, GINS1, GINS3, GIPC3, GIT2, GK5, GLA, GLMP, GLO1, GMDS, GMFG, GMPPA, GMPS, GNAZ, GNB1L, GNB4, GNL1, GNL2, GNPDA1, GNPNAT1, GNPTAB, GNS, GOLGA1, GOLPH3, GOSR2, GOT1, GOT2, GPA33, GPAT4, GPATCH1, GPATCH3, GPATCH4, GPD2, GPHRA, GPKOW, GPR155, GPX1, GRAMD1B, GRAMD4, GREB1L, GRHPR, GRK6, GRN, GRWD1, GSK3A, GSPT1, GSR, GSTA4, GSX2, GTF2B, GTF2E2, GTF2F2, GTF2H2, GTF3C3, GTF3C5, GTPBP1, GTPBP10, GTPBP3, GTPBP4, GTPBP8, GZMM, H2AC1, H2BC15, H3-5, H4C14, HABP4, HACE1, HACL1, HACL2, HADH, HADHA, HADHB, HAGH, HARS1, HAT1, HAUS4, HAUS7, HDAC10, HDAC2, HDLBP, HEATR1, HEATR3, HEATR5B, HEMK2, HERC2, HEXB, HGD, HGH1, HGS, HIBADH, HID1, HIGD2A, HIKESHI, HINFP, HINT1, HK1, HM13, HMGB2, HNRNPLL, HNRNPM, HOMER2, HOOK3, HPD, HPGD, HPRT1, HPS1, HPS4, HPSE, HROB, HSBP1, HSCB, HSD11B1L, HSD17B12, HSD17B7, HSDL2, HSP90AB1, HSP90B1, HSPBAP1, HSPBP1, HSPD1, HSPE1, HSPH1, HTT, HYAL1, HYOU1, HYPK, IARS1, IDH2, IDH3A, IDH3B, IDI1, IDS, IFI30, IFRD1, IFT27, IFT88, IGBP1, IGF2R, IHH, ILRUN, IMMT, IMP4, IMPDH2, INCENP, ING3, INPP1, INPP4A, INPP5A, INPPL1, INTS11, INTS14, INTS6L, IP6K1, IPMK, IPO11, IPO4, IPO5, IPO7, IPO9, IPPK, ISCA1, ISOC1, IST1, ISY1, ISYNA1, ITFG2, ITGAV, ITGB2, ITGB6, ITPKA, ITSN1, IWS1, IYD, JADE2, KANSL1, KANSL3, KAT7, KAT8, KATNA1, KCNH2, KCNJ1, KCNQ1, KCTD10, KCTD3, KCTD5, KDM1A, KDM8, KHK, KIAA0319, KIAA0513, KIAA0753, KIF18A, KIF1B, KIF21B, KIF23, KIF24, KIF3A, KIF4A, KIFBP, KLC1, KLHDC3, KLHDC4, KLHL17, KMT2D, KMT2E, KMT5A, KPNA6, KPNB1, KPTN, KRI1, KY, KYAT3, KYNU, LACTBL1, LAMTOR2, LAMTOR3, LAMTOR4, LARP1B, LARS1, LATS1, LBP, LBR, LCLAT1, LCMT1, LCMT2, LENG1, LENG8, LEO1, LEPROTL1, LETM1, LHFPL7, LIAS, LIG4, LIM2, LIMS2, LIN37, LIN7C, LIPE, LMAN1, LMAN2, LMBRD1, LMBRD2, LMF2, LMNA, LMOD3, LNPK, LOXHD1, LPCAT2, LPCAT3, LPIN3, LRRC18, LRRC40, LSG1, LSM11, LSM3, LSM4, LSM7, LSM8, LTV1, LUC7L, LYRM2, LYSET, LZIC, LZTR1, M6PR, MAD2L1, MAF1, MAGEB10, MAGEH1, MAK16, MALSU1, MAN1B1, MAN2B1, MAN2B2, MANEA, MANF, MAOB, MAP3K13, MAP3K19, MAP3K4, MAP3K6, MAP4K1, MAP4K2, MAPKAP1, MAPKAPK2, MAPKAPK5, MAPRE2, MAST4, MASTL, MAT1A, MAT2B, MAX, MBD5, MBOAT1, MBTPS2, MCCC2, MCM10, MCM4, MCM5, MCM6, MCM8, MCM9, MCPH1, MCTP2, MCTS1, MCUR1, MDH1, MDN1, ME1, MEAF6, MECR, MED1, MED10, MED15, MED18, MED19, MED21, MED22, MED31, MED4, MED8, MEF2C, MEGF8, MESD, MEST, METAP1, METAP1D, METTL1, METTL14, METTL18, METTL2A, METTL5, MFAP1, MFN2, MFSD11, MFSD2A, MFSD8, MGAM, MGAT2, MGAT5, MGLL, MGME1, MICALL2, MICOS10, MICU1, MIGA1, MINDY2, MIPEP, MKKS, MKLN1, MKNK1, MKRN1, MKRN2OS, MLH1, MLX, MLXIPL, MLYCD, MMAA, MMGT1, MMS19, MMUT, MNAT1, MND1, MNT, MOB1B, MOCS1, MOCS2, MOGS, MON2, MOSMO, MOSPD2, MOV10L1, MOXD1, MPC1, MPHOSPH10, MPHOSPH6, MPI, MPP7, MPST, MPV17L2, MRE11, MRM1, MRM2, MRNIP, MROH1, MRPL1, MRPL10, MRPL12, MRPL13, MRPL18, MRPL19, MRPL21, MRPL22, MRPL23, MRPL24, MRPL27, MRPL32, MRPL38, MRPL40, MRPL41, MRPL44, MRPL45, MRPL46, MRPL47, MRPL51, MRPL52, MRPL54, MRPL57, MRPS10, MRPS15, MRPS16, MRPS2, MRPS25, MRPS7, MRPS9, MRS2, MRTFB, MSH2, MSH3, MSH6, MT-ND5, MTAP, MTARC2, MTCH2, MTFMT, MTFR2, MTHFD1, MTHFR, MTHFS, MTMR10, MTMR14, MTO1, MTREX, MTRR, MTSS2, MTX1, MVD, MVK, MVP, MYC, MYDGF, MYG1, MYH7, MYL12B, MYL6B, MYL9, MYLIP, MYO15A, MYO1E, MYO1H, MYO3A, MYO6, MYO7A, MYRF, NAA10, NAA15, NAA40, NAA50, NAA60, NAAA, NADK, NAF1, NAPEPLD, NAPSA, NARS1, NARS2, NASP, NAT10, NBAS, NCAPD2, NCAPD3, NCAPG, NCAPG2, NCAPH, NCAPH2, NCBP1, NCBP2, NCF4, NCKAP1, NCOA7, NCSTN, NDC80, NDFIP1, NDNF, NDUFA5, NDUFA6, NDUFA9, NDUFAF1, NDUFAF3, NDUFAF7, NDUFS3, NDUFS4, NDUFS6, NDUFV1, NDUFV2, NEB, NECAB1, NECAP1, NEDD1, NEDD4L, NEFH, NFU1, NFX1, NGLY1, NHP2, NIP7, NIPAL2, NIPBL, NKAP, NLE1, NME2, NMT1, NNT, NOB1, NOC2L, NOC3L, NOL10, NOL6, NOP14, NOP2, NOP53, NOP56, NOP9, NOSTRIN, NOX3, NPC1, NPC2, NPEPL1, NR1I3, NRDE2, NRXN2, NSA2, NSDHL, NSFL1C, NSMCE1, NSRP1, NSUN2, NSUN5, NSUN6, NT5C3B, NTAQ1, NTF4, NTHL1, NTMT1, NUAK1, NUBP2, NUCB2, NUCLEOLIN, NUDT1, NUDT12, NUDT19, NUDT21, NUDT8, NUF2, NUP153, NUP160, NUP188, NUP214, NUP43, NUP50, NUP58, NUP62, NUP88, NXF1, NXT2, OCA2, ODR4, OGFOD1, OGFOD3, OMA1, OPA1, OPLAH, ORC1, ORC6, ORMDL3, OSBPL8, OSTC, OSTF1, OTUD3, OTUD6B, OXCT1, P2RX1, PA2G4, PABPC4, PABPN1, PACSIN3, PAF1, PAFAH1B1, PAH, PAICS, PAK1IP1, PAM, PAN2, PAN3, PAOX, PARG, PARN, PARP2, PASK, PATL1, PAXIP1, PBDC1, PCCA, PCCB, PCDH9, PCF11, PCK1, PCM1, PCMT1, PCNA, PCTP, PCYOX1L, PCYT2, PDAP1, PDCD10, PDCD11, PDCD2, PDCD6IP, PDCL3, PDE12, PDE2A, PDF, PDHA1, PDIA5, PDK2, PDPK1, PDPR, PDSS1, PDZD8, PDZK1, PEDS1, PELP1, PEPD, PER1, PES1, PEX1, PEX11B, PEX11G, PEX14, PEX16, PEX19, PEX3, PEX6, PFDN2, PFDN5, PFKP, PGM1, PGM2, PGM3, PGP, PGPEP1, PHAF1, PHB1, PHB2, PHF10, PHF14, PHGDH, PHKB, PHLDB2, PHLDB3, PHYH, PHYHD1, PIBF1, PIF1, PIH1D1, PIK3C3, PIK3CA, PIK3CG, PIK3R4, PIKFYVE, PIN1, PIN4, PINX1, PIP4K2B, PIP4P2, PIPOX, PIR, PISD, PITHD1, PITPNB, PITPNM2, PITRM1, PKMYT1, PKN2, PLA2G12A, PLA2G7, PLAA, PLB1, PLCB2, PLCG2, PLEK2, PLEKHA1, PLEKHG3, PLEKHG5, PLEKHH2, PLEKHM3, PLIN2, PLK1, PLK4, PLOD1, PLPP6, PLS3, PLXNB2, PMP22, PMPCA, PMPCB, PNN, PNO1, PNPLA1, PNPLA6, POC1A, POC5, POLA1, POLA2, POLD1, POLD2, POLE, POLK, POLR1A, POLR1C, POLR1E, POLR1F, POLR1G, POLR1H, POLR2C, POLR2D, POLR2G, POLR2H, POLR2I, POLR2J, POLR3B, POLR3C, POLR3D, POLR3E, POLR3H, POLR3K, POLRMT, POMGNT1, POMP, POR, PPAN, PPFIBP2, PPIB, PPIE, PPIG, PPIH, PPIL1, PPIL2, PPM1B, PPM1G, PPME1, PPP1R18, PPP1R21, PPP1R3A, PPP2R3A, PPP2R3C, PPP3CA, PPP4C, PPP5C, PPT1, PPWD1, PRADC1, PRC1, PRCC, PRDM9, PRDX3, PRDX4, PREB, PRELID1, PREP, PRIM1, PRIM2, PRKAB2, PRKAG2, PRKAR2B, PRKCH, PRKCSH, PRKD1, PRKDC, PRKRIP1, PRMT5, PROM1, PRP4K, PRPF18, PRPF19, PRPF3, PRPF31, PRPF6, PRPS1L1, PRR11, PRRC2A, PRUNE1, PSAP, PSAT1, PSEN1, PSENEN, PSMA2, PSMA3, PSMA4, PSMA5, PSMA6, PSMA7, PSMB1, PSMB3, PSMB4, PSMB5, PSMB6, PSMB7, PSMC3IP, PSMC4, PSMD1, PSMD11, PSMD12, PSMD13, PSMD14, PSMD3, PSMD5, PSMD6, PSMD7, PSMD9, PSME3, PSPH, PSTK, PTAR1, PTDSS2, PTGR3, PTP4A1, PTPN21, PTPN23, PTPN9, PTPRA, PTRH2, PTS, PTTG1IP, PUF60, PUM3, PURA, PUS1, PUS3, PWP2, PXK, PXMP2, PYCR3, PYDC1, PYGM, PYM1, PYROXD1, PYROXD2, QDPR, QNG1, QSOX2, QTRT2, R3HDM4, RAB10, RAB11A, RAB14, RAB18, RAB24, RAB2A, RAB34, RAB3GAP1, RAB3GAP2, RAB8A, RAB9B, RABEP1, RABGEF1, RABGGTB, RACGAP1, RACK1, RAD17, RAD18, RAD21, RAD50, RAD54B, RAD54L, RADX, RALBP1, RALGAPA2, RALGAPB, RALGPS2, RANBP2, RANBP3, RANGAP1, RANGRF, RAP1GAP, RAP1GDS1, RAPGEF4, RASA1, RASA2, RASSF2, RBBP4, RBBP5, RBBP6, RBKS, RBL1, RBM18, RBM22, RBM24, RBM25, RBM26, RBM28, RBM4, RBM8A, RBPJ, RBPMS2, RBSN, RCAN2, RCOR2, REEP2, RELCH, RELN, RER1, RETSAT, REV1, REV3L, REX1BD, REXO4, RFC2, RFC3, RFC4, RFK, RFT1, RFWD3, RGL3, RGS1, RHBDF2, RHCG, RIC1, RICTOR, RIF1, RIN2, RIOK1, RIOK3, RIPK3, RIT1, RMC1, RMDN1, RMND5A, RNASE1, RNASEH2A, RNASEH2B, RNF14, RNF157, RNF185, RNF213, RNF216, RNF26, RNFT2, RNLS, RO60, ROCK2, ROMO1, ROR1, RPA1, RPAP2, RPAP3, RPF1, RPF2, RPL10A, RPL11, RPL13, RPL14, RPL15, RPL17, RPL19, RPL21, RPL22L1, RPL24, RPL27, RPL27A, RPL3, RPL30, RPL32, RPL36A, RPL37, RPL37A, RPL5, RPL6, RPL7, RPL7A, RPL9, RPLP0, RPN1, RPN2, RPP21, RPP40, RPS10, RPS14, RPS16, RPS19, RPS21, RPS24, RPS25, RPS26, RPS3, RPS4X, RPS6, RPS8, RRAGB, RRAGD, RRM1, RRM2, RRP12, RRP15, RRP1B, RRP36, RRP7A, RRP8, RRP9, RRS1, RTCB, RTF1, RTF2, RTN1, RTRAF, RUBCN, RUNDC1, RUNDC3B, RUSC1, RUSF1, RUVBL2, RWDD1, RXYLT1, SACM1L, SAE1, SAMHD1, SAP30BP, SAP30L, SARAF, SARS2, SART1, SART3, SBDS, SBF1, SC5D, SCAI, SCAMP2, SCAP, SCAPER, SCCPDH, SCD, SCFD1, SCFD2, SCLT1, SCLY, SCO1, SCYL1, SCYL2, SDAD1, SDCBP2, SDE2, SDF2, SDHA, SDHAF2, SDHAF3, SDHC, SDHD, SDR42E1, SDR9C7, SDS, SEC11A, SEC13, SEC14L1, SEC16A, SEC23IP, SEC31A, SEC61A1, SEC61G, SEC63, SELENOI, SELENOO, SENP1, SENP8, SEPSECS, SEPTIN12, SEPTIN6, SEPTIN7, SERAC1, SERHL2, SERINC3, SERP2, SET, SETD1B, SETMAR, SF1, SF3A1, SF3A2, SF3A3, SF3B1, SF3B4, SF3B5, SFSWAP, SGPL1, SGPP2, SGSM2, SGSM3, SH3D19, SH3GL1, SH3GLB1, SH3PXD2A, SH3PXD2B, SH3YL1, SHB, SHMT2, SHOC1, SHPRH, SHQ1, SIAE, SIGMAR1, SIK3, SIL1, SIN3A, SIPA1L2, SKIC2, SKIC3, SKP2, SLA2, SLBP, SLC12A2, SLC15A1, SLC17A5, SLC18A2, SLC1A2, SLC25A1, SLC25A21, SLC25A3, SLC25A32, SLC25A36, SLC25A37, SLC25A38, SLC25A40, SLC25A44, SLC26A11, SLC27A4, SLC29A1, SLC29A4, SLC2A4, SLC2A5, SLC30A2, SLC30A6, SLC35A2, SLC35B1, SLC35B3, SLC35D2, SLC35E1, SLC35F5, SLC35F6, SLC35H1, SLC38A10, SLC38A6, SLC39A12, SLC39A9, SLC40A1, SLC44A1, SLC44A5, SLC47A1, SLC49A3, SLC49A4, SLC4A11, SLC51B, SLC60A2, SLC67A2, SLC68A1, SLC7A6OS, SLC7A9, SLC8B1, SLC9A4, SLC9A6, SLCO1C1, SLU7, SLX1A, SLX4, SMARCA4, SMC1B, SMC2, SMC4, SMC5, SMC6, SMCR8, SMIM14, SMPDL3B, SNAI2, SNAP23, SNAP91, SNAPIN, SND1, SNF8, SNRK, SNRNP200, SNRPA1, SNRPD1, SNRPD3, SNRPE, SNRPF, SNU13, SNW1, SNX13, SNX14, SNX17, SNX2, SNX24, SNX25, SNX29, SNX30, SNX4, SOD2, SORL1, SOS1, SOX6, SPAST, SPC25, SPCS2, SPCS3, SPDL1, SPG21, SPNS3, SPPL2A, SPRYD7, SPTAN1, SPTBN4, SPTBN5, SPTLC1, SPTLC2, SREBF2, SREK1, SRM, SRMS, SRP9, SRPK2, SRPRA, SRPRB, SRRM1, SRRT, SRSF1, SSB, SSNA1, SSR1, SSR2, SSR3, SSR4, SSRP1, SSU72, SSX2IP, ST7L, ST8SIA4, STAM2, STAMBPL1, STARD3, STARD9, STIL, STIM2, STING1, STK16, STK24, STK33, STK36, STK38, STK4, STOML2, STRAP, STRN3, STT3A, STT3B, STUB1, STX16, STX17, STX18, STX6, STX7, STXBP5, SUCLG1, SUGT1, SUMO2, SUN2, SUOX, SUPT16H, SUPT6H, SUPV3L1, SURF1, SURF2, SURF4, SVEP1, SYAP1, SYCP2, SYNGR1, SYNPO2, SYNPR, SYNRG, SYPL2, SYVN1, SZT2, TACC3, TAF12, TAF13, TAF1B, TAF4B, TAF7, TALDO1, TARS1, TAT, TBC1D12, TBC1D22B, TBC1D23, TBC1D24, TBC1D25, TBC1D4, TBCA, TBCB, TBCC, TBCCD1, TBCD, TBL3, TBX6, TCEA1, TCERG1, TCF25, TCP1, TDO2, TDP2, TECR, TENT4B, TEX261, TFG, TGDS, TGFB1I1, THADA, THOC1, THOC5, THOC6, THUMPD1, TIAL1, TIAM1, TIMELESS, TIMM10, TIMM13, TIMM21, TIMM22, TIMM23, TIMM29, TIMM44, TIMM50, TIMM8A, TIMM9, TIMMDC1, TIPRL, TLCD4, TLDC2, TLE1, TM7SF3, TMA16, TMBIM6, TMC7, TMCO1, TMED10, TMED2, TMED4, TMED7, TMEM115, TMEM120B, TMEM128, TMEM130, TMEM134, TMEM165, TMEM175, TMEM184B, TMEM192, TMEM214, TMEM220, TMEM222, TMEM223, TMEM267, TMEM35A, TMEM38B, TMEM41B, TMEM50A, TMEM53, TMEM63C, TMLHE, TMX2, TMX3, TNKS2, TOB2, TOLLIP, TOM1L2, TOMM20, TOMM40L, TOMM70, TOP2A, TOP3B, TOPBP1, TP53BP1, TP53RK, TPI1, TPK1, TPP1, TPRKB, TPRX1, TPT1, TPTE2, TPX2, TRAM1, TRAPPC12, TRAPPC2, TRAPPC6B, TRAPPC8, TRDMT1, TREH, TRIAP1, TRIM56, TRIP11, TRMO, TRMT2A, TRMT5, TRMT6, TRNT1, TRPC3, TRPT1, TSC1, TSC2, TSEN15, TSEN2, TSFM, TSG101, TSLIG1, TSN, TSNAX, TSPAN13, TSR1, TSR2, TTC1, TTC21B, TTC36, TTC7A, TTF2, TTI2, TTYH2, TUBA3D, TUBD1, TUBG1, TUBGCP2, TUBGCP3, TUBGCP5, TUSC3, TUT4, TVP23B, TWF1, TXN2, TXNDC12, TXNDC15, TXNDC17, TXNDC5, TXNDC9, TXNL1, TXNL4A, TXNRD1, TYMS, TYSND1, U2AF1, U2AF2, U2SURP, UAP1, UBA1, UBA2, UBA5, UBALD2, UBB, UBE2C, UBE2I, UBE2J1, UBE2V2, UBE3B, UBE3C, UBE4B, UBFD1, UBL3, UBL5, UBQLN1, UBR1, UBR3, UBXN1, UBXN11, UBXN4, UBXN6, UBXN7, UCHL5, UCKL1, UFC1, UFD1, UFL1, UFSP2, UGCG, UGGT1, ULK3, UNC45A, UNG, UPP1, UPRT, UQCC1, UQCC2, UQCRC2, UQCRFS1, UQCRH, UQCRQ, URM1, UROD, USB1, USP14, USP25, USP30, USP32, USP35, USP37, USP39, USP45, USP46, USP5, USP54, USP6NL, USP8, UTP11, UTP14A, UTP15, UTP18, UTP23, UTP25, UTP3, UTP4, UVRAG, UVSSA, VAMP2, VAMP7, VAPB, VARS1, VAT1, VAV2, VBP1, VCAN, VDAC2, VEPH1, VMA21, VMP1, VPS13D, VPS25, VPS26B, VPS26C, VPS28, VPS29, VPS33A, VPS35, VPS35L, VPS37C, VPS39, VPS41, VPS45, VPS51, VPS53, VPS9D1, VTA1, VWA3B, VWA5A, VWF, WAPL, WASF1, WASHC1, WASL, WDFY3, WDHD1, WDPCP, WDR1, WDR12, WDR13, WDR18, WDR3, WDR33, WDR36, WDR37, WDR4, WDR41, WDR43, WDR47, WDR48, WDR53, WDR55, WDR59, WDR7, WDR70, WDR74, WDR75, WDR81, WDR83OS, WDR89, WDR90, WEE1, WIPI2, WRAP73, WWC1, WWP1, XAB2, XDH, XPA, XPC, XPO1, XPO4, XPO5, XPO6, XPO7, XPR1, XRCC1, XRCC5, XRCC6, XRN2, YAP1, YARS1, YEATS4, YIPF5, YIPF6, YJU2, YKT6, YTHDC2, ZC3H15, ZC3H3, ZC3HC1, ZCCHC14, ZCCHC7, ZDHHC16, ZDHHC2, ZDHHC6, ZEB2, ZFAND4, ZFC3H1, ZFP36L2, ZFYVE21, ZFYVE26, ZMAT2, ZMYND12, ZMYND19, ZNF593, ZNFX1, ZNG1A, ZNHIT1, ZNRF2, ZPR1, ZRANB2, ZRANB3, ZSWIM7, ZUP1, ZWILCH

Column: 41586_2026_10748_MOESM3_ESM.xlsx-Data_S9-KEGG_gene
Genes (48): CAMK1, CAMK2B, CAMK4, CAMKK1, CD248, CDC42, CLEC16A, CSK, FMNL1, FSCN2, GPR107, GSK3B, GYS1, ILK, ITGB6, MAPK15, MAX, NPC1, PAOX, PRKCD, PRKCE, RAB10, RAB11B, RAB14, RAB18, RAB1A, RAB21, RAB23, RAB24, RAB28, RAB2A, RAB32, RAB34, RAB42, RAB4B, RAB5C, RAB6A, RAB7A, RABL3, RAC1, RAN, RAP1A, RASAL1, RHEB, RHOA, SPTB, VAV1, XYLT2

Column: 41586_2026_10748_MOESM3_ESM.xlsx-Data_S9-eggNOG_name
Genes (154): ABL1, ADGRG2, AGAP3, AKT3, ARAP1, ARHGAP1, ARHGAP11A, ARHGAP12, ARHGAP15, ARHGAP19, ARHGAP39, ARHGAP40, ARHGAP42, ARHGAP6, ARHGDIA, ARHGDIB, ARHGEF12, ARHGEF3, ARHGEF38, BRAF, BUB1, C4BPA, C6, CAMKK2, CD248, CERS5, CHN1, CHN2, CHURC1, CREB1, CREB3L3, DCTN1, DIAPH1, DLC1, DNAJC27, DNMBP, DTNBP1, DYNC2I2, ECT2, ENOPH1, EZR, FAM13A, FER, FES, FGD1, FMNL2, FNDC3A, FOXK2, FOXL1, FSCN1, GAPVD1, GCNA, GPHRA, GRHL2, GRIP2, GSK3A, HSPD1, IFT27, IHH, ITGAV, ITGB2, ITGB6, ITSN1, KMT2D, LATS1, MAP3K13, MAX, MEF2C, MLX, MLXIPL, MNT, MOB1B, MOB2, MPP7, MXI1, MYC, NDNF, NPC1, PAOX, PARVA, PCDH9, PIK3C3, PIK3CA, PIK3CG, PLEKHG3, PLEKHG5, PLXNB2, PMS1, PRKCH, PTCHD3, PTK2, PTK7, PTPDC1, RAB10, RAB11A, RAB14, RAB18, RAB21, RAB22A, RAB23, RAB24, RAB28, RAB2A, RAB32, RAB34, RAB3B, RAB42, RAB4A, RAB6B, RAB8A, RAB8B, RAB9B, RABL2B, RABL3, RABL6, RACGAP1, RALA, RALBP1, RALGPS2, RAPGEF4, RAPGEF6, RASA1, RASA2, RASAL1, RBPJ, RDX, RELN, RFX3, RGL3, RIPK3, ROR1, RUNX1, SGCG, SOS1, SOX6, SPEG, SPTAN1, SREBF2, SRF, SRMS, STXBP5, TBX6, TFE3, TGIF2LX, TIAM1, TMEM87A, TPRX1, TTLL6, VAV2, VCAN, VCL, WDR47, WWC1, YAP1

Column: 41586_2026_10748_MOESM3_ESM.xlsx-Data_S9-eggNOG_name_1
Genes (245): ABL1, ACP7, ACTN4, ADGRG2, ADGRG6, AGAP3, ANKRD27, ARAP1, ARHGAP1, ARHGAP10, ARHGAP11A, ARHGAP12, ARHGAP17, ARHGAP18, ARHGAP27, ARHGAP29, ARHGAP39, ARHGAP44, ARHGAP6, ARHGDIA, ARHGDIG, ARHGEF12, ARHGEF17, ARHGEF38, ARHGEF6, BLK, BRAF, BUB1, C6, CAMK2G, CAMK4, CAMKK2, CERS5, CHN1, CHURC1, CLEC16A, CPLANE2, CPN2, CRACR2B, CREB3L1, CREB3L3, CREB3L4, CREM, CSK, DAAM1, DAB2IP, DAW1, DCLK1, DCTN1, DIAPH1, DIRAS1, DLC1, DLG1, DLL1, DNAJC27, DNMBP, DTNBP1, DYNC2I2, ECT2, ECT2L, EIF3G, ENOPH1, ERGIC1, ERN1, EYS, EZR, FAM13A, FAT1, FAT4, FER, FES, FMNL2, FNDC3A, FOXG1, FOXJ1, FOXJ2, FOXK1, FOXN3, FSCN2, FTSJ3, GAPVD1, GCNA, GPHRA, GPR107, GPR157, GRHL2, GSK3A, GTPBP2, GYS2, IFT27, IGFALS, IHH, ILK, IQGAP3, IRAK4, IRX5, ITGA4, ITGA7, ITGA9, ITGAV, ITGB1, ITGB2, ITPR1, ITPR2, ITSN1, KLHDC3, KSR1, LATS1, LIMK1, LIMS2, LRG1, LRRC57, LRRK1, LRRK2, MAGI3, MAP3K10, MAP3K13, MAP3K20, MAP3K7, MAPK11, MAPK14, MAPK15, MAPK3, MAPK7, MAX, MEF2C, MET, MFHAS1, MLX, MLXIPL, MNT, MOB1B, MOB2, MOS, MPP7, MTOR, MYC, MYCN, MYO9B, NDNF, NET1, NF1, NF2, NFKB1, NOC4L, NPC1, NTRK2, OCRL, PALS1, PAOX, PARVA, PARVG, PIEZO1, PIK3C3, PIK3CG, PKNOX2, PLEKHG3, PLEKHG5, PLRG1, PMS1, PRKCE, PRKCH, PTCH1, PTCHD3, PTK2, PTPDC1, RAB10, RAB11A, RAB14, RAB18, RAB1A, RAB21, RAB22A, RAB23, RAB24, RAB28, RAB2A, RAB32, RAB34, RAB3B, RAB42, RAB4A, RAB6B, RAB7B, RAB8A, RAB9B, RABL2B, RABL3, RABL6, RACGAP1, RALA, RALBP1, RALGPS2, RAN, RAP1A, RAPGEF1, RAPGEF4, RAPGEF6, RASA1, RASAL1, RASGRF1, RBPJ, RDX, RELN, RFX3, RGL1, RHEB, RHOA, RHOB, RHOD, RHOT2, RIPK3, ROR1, ROR2, RRAS2, RUNX2, SGCG, SLIT2, SNTG1, SNTG2, SOS1, SOS2, SOX4, SPTBN5, SREBF1, SRF, SRGAP3, SSRP1, STXBP5, TBXT, TFAM, TFEC, TIAM1, TLN1, TMEM116, TMEM87A, TTLL6, VAV2, VAV3, VCL, WDR47, WDR5, WWC1, YAP1, ZFHX3

Column: 41586_2026_10748_MOESM3_ESM.xlsx-Data_S10-eggNOG_name
Genes (53): ACTL6A, ACTR10, ACTR2, ACTR6, ACTRT2, ARPC1A, ARPC2, ARPC4, ARPC5, ASCC3, BRK1, CARMIL3, CORO1C, CORO7, CTTN, DBNL, DIAPH1, DMC1, DSTN, EXO1, FHOD1, FLII, FLNB, FLNC, FMNL2, HFM1, HORMAD1, MLH1, MLH3, MND1, MRE11, MSH2, MSH4, MSH6, MUS81, NCKAP1, PLS3, PMS1, PSMC3IP, RAD21, RAD50, SMC1B, SPO11, TEX11, THOC5, TRIP13, TWF1, WASHC1, WASHC3, WASHC4, WASHC5, WASL, WIPF1

Column: 41586_2026_10748_MOESM3_ESM.xlsx-Data_S10-eggNOG_name_1
Genes (64): ACTB, ACTL6A, ACTR10, ACTR1A, ACTR2, ACTR3B, ACTR6, ARPC1A, ARPC2, ARPC4, ARPC5, AVIL, BRK1, CARMIL1, CBLN4, CORO1C, CORO7, CTTN, CYFIP1, DAAM1, DBNL, DIAPH1, DIO3, DMC1, DSTN, EME1, EXO1, FHOD1, FLII, FLNB, FLNC, FMNL2, HFM1, HORMAD1, MLH1, MLH3, MND1, MRE11, MSH2, MSH4, MSH6, MUS81, NCKAP1, PLS3, PMS1, PSMC3IP, RAD21, RAD50, RAD51, SMC1B, SMC3, SPO11, TEX11, THOC5, TRIP13, TWF1, VASP, VILL, WASHC1, WASHC3, WASHC4, WASHC5, WASL, WIPF1
